Paper: PMC6375729 (part 2 of 3)
Source: Rummagene, which extracts columns of genes from supplementary tables. Genes are given as human symbols even where the study used another organism, and not in the table's order.

Column: mmc3.xlsx-S2D-Unnamed_1
Caption: See also Figure S1 and Tables S1 and **S2**  Table S2. Proteomics Datasets, Related to Figures 1, 2, 5, and 6
Genes (14): ABCF1, ACIN1, ACTN1, ADNP, AMD1, AMPD2, ARRB2, BANF1, CAP2, CBX3, CDC27, DDX23, DKC1, RPL36

Column: mmc3.xlsx-S2D-Unnamed_2
Caption: See also Figure S1 and Tables S1 and **S2**  Table S2. Proteomics Datasets, Related to Figures 1, 2, 5, and 6
Genes (14): ANAPC1, ARPC1A, BACC1, BLOC1S2, CBX5, CHTOP, CROCC, DACH1, DHX38, DHX57, FTSJ3, MRGBP, PEF1, ZNF592

Column: mmc3.xlsx-S2D-Unnamed_3
Caption: See also Figure S1 and Tables S1 and **S2**  Table S2. Proteomics Datasets, Related to Figures 1, 2, 5, and 6
Genes (14): ANAPC16, ASNS, CBX1, CDK2AP1, DCTN4, DDX18, DHX40, DNAJC9, DNMT1, DYNC1LI1, HEATR1, HMGN4, SELENOH, SNX18

Column: mmc3.xlsx-S2D-Unnamed_4
Caption: See also Figure S1 and Tables S1 and **S2**  Table S2. Proteomics Datasets, Related to Figures 1, 2, 5, and 6
Genes (13): ANAPC5, BAZ1B, CHD1, DMAP1, DNTTIP2, EMG1, EPM2A, HP1BP3, INTS13, KAT7, KIF2A, NAT10, PCNX4

Column: mmc3.xlsx-S2D-Unnamed_5
Caption: See also Figure S1 and Tables S1 and **S2**  Table S2. Proteomics Datasets, Related to Figures 1, 2, 5, and 6
Genes (13): ANAPC7, BAIAP2, C1orf122, DSC2, FLII, GTF3C1, GTPBP4, KPNA3, LIG3, MDC1, NOP58, NUCB1, POGZ

Column: mmc3.xlsx-S2D-Unnamed_6
Caption: See also Figure S1 and Tables S1 and **S2**  Table S2. Proteomics Datasets, Related to Figures 1, 2, 5, and 6
Genes (12): AP2A1, BAIAP2L1, CMTR1, CNOT10, HMGN3, LRWD1, NOLC1, NOP56, PABPN1, POLDIP3, PRPF40A, RIF1

Column: mmc3.xlsx-S2D-Unnamed_7
Caption: See also Figure S1 and Tables S1 and **S2**  Table S2. Proteomics Datasets, Related to Figures 1, 2, 5, and 6
Genes (13): ARID1A, BOP1, DBN1, KRT17, NIFK, NOVA2, PHIP, PNKP, PSMG1, RBM33, RFC4, RPL7L1, SMCHD1

Column: mmc3.xlsx-S2D-Unnamed_8
Caption: See also Figure S1 and Tables S1 and **S2**  Table S2. Proteomics Datasets, Related to Figures 1, 2, 5, and 6
Genes (12): ARPC5, BRIX1, DCUN1D5, METTL14, NIPBL, NUDT21, PWP2, RCC1, RFC1, SAP18, TCERG1, USP39

Column: mmc3.xlsx-S2D-Unnamed_9
Caption: See also Figure S1 and Tables S1 and **S2**  Table S2. Proteomics Datasets, Related to Figures 1, 2, 5, and 6
Genes (11): ARRB1, CAPN1, EPHX1, NOL6, PNN, POLB, RANBP10, SRRM1, TOP1, TOR1A, UCP2

Column: mmc3.xlsx-S2D-Unnamed_10
Caption: See also Figure S1 and Tables S1 and **S2**  Table S2. Proteomics Datasets, Related to Figures 1, 2, 5, and 6
Genes (9): ATAD2, CCNC, GTPBP6, PSIP1, RBM25, RIPK1, RRS1, TOP2A, UBTF

Column: mmc3.xlsx-S2D-Unnamed_11
Caption: See also Figure S1 and Tables S1 and **S2**  Table S2. Proteomics Datasets, Related to Figures 1, 2, 5, and 6
Genes (9): ATP5PB, CPNE3, HBB, OBI1, RPS26, RRP1B, TFAM, TOP2B, UHRF1

Column: mmc3.xlsx-S2D-Unnamed_12
Caption: See also Figure S1 and Tables S1 and **S2**  Table S2. Proteomics Datasets, Related to Figures 1, 2, 5, and 6
Genes (9): ATP5PD, FBXL18, METTL3, SH3GLB2, SRSF1, TBR1, TRA2B, VRK1, XRCC1

Column: mmc3.xlsx-S2D-Unnamed_13
Caption: See also Figure S1 and Tables S1 and **S2**  Table S2. Proteomics Datasets, Related to Figures 1, 2, 5, and 6
Genes (7): ATP5PF, GNL3, NUMA1, PRP4K, SRSF9, TMCO1, UTP14A

Column: mmc3.xlsx-S2D-Unnamed_14
Caption: See also Figure S1 and Tables S1 and **S2**  Table S2. Proteomics Datasets, Related to Figures 1, 2, 5, and 6
Genes (5): ARHGAP45, ATP5MGL, PRPS1L1, TBL3, URI1

Column: mmc3.xlsx-S2E-Unnamed_2
Caption: See also Figure S1 and Tables S1 and **S2**  Table S2. Proteomics Datasets, Related to Figures 1, 2, 5, and 6
Genes (596): AATF, ABCF1, ACIN1, ACTL6A, ACTN1, ACTR5, ADNP, AGAP3, AGTPBP1, ALB, ALDH16A1, ALDH18A1, ALDH1L1, AMD1, AMPD2, ANAPC1, ANAPC16, ANAPC5, ANAPC7, ANXA6, AP2A1, AP2A2, AP2B1, AP2M1, APRT, ARHGAP10, ARHGAP45, ARID1A, ARPC1A, ARPC1B, ARPC5, ARPC5L, ARRB1, ARRB2, ASIC3, ASNS, ATAD2, ATG16L1, ATP5MGL, ATP5PB, ATP5PD, ATP5PF, ATPAF1, BACC1, BAG6, BAIAP2, BAIAP2L1, BANF1, BAZ1A, BAZ1B, BCL7C, BCR, BCS1L, BICRA, BLOC1S2, BMS1, BOP1, BPTF, BRD2, BRD3, BRD4, BRD9, BRIX1, C1orf122, C1orf174, C5orf24, C8orf33, CAP2, CAPN1, CAPN2, CAPNS1, CAVIN1, CBS, CBX1, CBX3, CBX5, CC2D1A, CCDC117, CCDC138, CCDC86, CCNB1, CCNC, CCNH, CCNT1, CCNT2, CDC20, CDC26, CDC27, CDK12, CDK13, CDK2AP1, CDK7, CDK9, CENPB, CEP170, CFAP298, CHAF1A, CHAF1B, CHD1, CHD4, CHD8, CHERP, CHMP1B, CHTOP, CIBAR1, CKAP4, CMTR1, CNOT10, CORO1C, CPNE3, CROCC, CSNK2A2, CSNK2B, CSTF1, CTBP1, CTBP2, CTDSPL2, CTPS2, CTSZ, CWC25, DACH1, DAXX, DBN1, DCLK1, DCTN3, DCTN4, DCUN1D5, DDX18, DDX23, DDX54, DDX56, DEK, DHX30, DHX36, DHX38, DHX40, DHX57, DKC1, DMAP1, DNAJC9, DNMT1, DNTTIP2, DPF2, DSC2, DSP, DYNC1LI1, EBNA1BP2, ECI2, EIF3CL, EIF4E, EIF5B, ELOA, EMG1, ENTR1, EPB41L3, EPHX1, EPM2A, ERCC2, ERCC3, ERF, ETNK1, EXOSC2, EXOSC5, EYA3, F13A1, FAHD1, FAM107B, FAM32A, FASTKD4, FBXL18, FBXO21, FIP1L1, FLII, FTSJ3, GATAD2A, GATAD2B, GID8, GIGYF2, GLYR1, GNL3, GOLPH3, GOLPH3L, GOT2, GPI, GRK6, GRWD1, GSTM3, GTF2E1, GTF2E2, GTF2F2, GTF2H1, GTF2H2C, GTF2H2C_2, GTF2H3, GTF2H4, GTF2H5, GTF3C1, GTF3C2, GTF3C3, GTF3C4, GTPBP4, GTPBP6, H1-0, H1-3, H2AC19, H2AC20, H2AC21, H3-3B, H4C11, H4C12, H4C13, H4C14, H4C15, H4C16, H4C2, H4C3, H4C4, H4C5, H4C6, H4C8, H4C9, HAGH, HBB, HBS1L, HDGFL3, HEATR1, HELLS, HLTF, HMCES, HMG20A, HMGN1, HMGN3, HMGN4, HMGXB4, HNRNPH3, HNRNPM, HP1BP3, HPRT1, HPX, HSPA6, INA, INO80, INO80B, INTS13, INTS3, INTS7, INTS9, IPO11, ISOC1, JMJD6, KAT7, KBTBD8, KCNH2, KIF23, KIF2A, KIF2C, KPNA3, KPNA4, KRT17, KRT18, KRT19, KRT8, LCK, LENG1, LIG3, LLGL1, LMNA, LRWD1, LSM14B, LSM6, LTA4H, LTBP1, LYAR, MACROD1, MACROH2A1, MACROH2A2, MAEA, MANF, MAP3K5, MAP7, MAST3, MAU2, MBD1, MDC1, MDN1, MECP2, MED1, MED10, MED11, MED14, MED15, MED16, MED17, MED19, MED20, MED21, MED22, MED23, MED24, MED25, MED26, MED27, MED29, MED30, MED31, MED4, MED8, MED9, METTL14, METTL15, METTL3, MIA3, MIIP, MIS18A, MKI67, MME, MNAT1, MORF4L1, MPG, MPRIP, MRE11, MRGBP, MRPL14, MRPL34, MRPL58, MRPS12, MRPS24, MRPS9, MRTO4, MSH3, MTA3, MYEF2, MYL6B, MYO5A, MYO9B, NAA25, NAA38, NAT10, NCBP1, NEFL, NELFA, NELFB, NELFCD, NELFE, NFRKB, NFYB, NHP2, NIFK, NIP7, NIPBL, NLE1, NOC2L, NOC4L, NOL6, NOLC1, NOP14, NOP2, NOP56, NOP58, NOVA2, NRBP1, NSD2, NSD3, NTHL1, NUB1, NUCB1, NUDT21, NUMA1, NUP160, NVL, OBI1, OIP5, ORC4, OTUD4, PABPN1, PACSIN2, PACSIN3, PAXX, PBRM1, PCM1, PCNX4, PDCD11, PDS5B, PEA15, PEF1, PES1, PFKFB3, PGAM5, PHB2, PHIP, PHKG2, PIAS4, PIP4K2B, PIP4K2C, PLCH1, PNKP, PNN, PNO1, PNPT1, POGZ, POLB, POLDIP3, POLR1G, POLR2A, POLR2B, POLR2D, POLR2H, POLR2L, POLR3A, POLR3B, POLR3C, POP1, PPIL3, PPP1CA, PPP1R10, PPP1R12A, PPP1R12C, PRAG1, PRP4K, PRPF38B, PRPF40A, PRPS1L1, PSIP1, PSMG1, PSPC1, PTBP2, PTPN1, PUM3, PWP2, PWWP2B, RAB11FIP5, RAB2B, RABGEF1, RAD50, RAI14, RANBP10, RANBP9, RBIS, RBM25, RBM28, RBM33, RBM34, RBMX2, RCC1, RFC1, RFC2, RFC4, RFC5, RIF1, RIPK1, RPF2, RPL10, RPL10A, RPL13A, RPL15, RPL21, RPL22, RPL23A, RPL3, RPL30, RPL32, RPL34, RPL35A, RPL36, RPL7, RPL7A, RPL7L1, RPL8, RPP25L, RPS23, RPS26, RRP12, RRP15, RRP1B, RRS1, RSF1, SAP18, SARNP, SATB2, SBF1, SCML1, SCML2, SCP2, SCYL2, SEC61A2, SELENOH, SF3B2, SH3GLB2, SLC25A6, SLU7, SMARCA1, SMARCA2, SMARCA4, SMARCA5, SMARCB1, SMARCC1, SMARCC2, SMARCD1, SMARCD2, SMARCE1, SMCHD1, SNCA, SNRPD2, SNRPE, SNX1, SNX18, SNX9, SORBS3, SP1, SPTBN1, SREK1, SRPK1, SRRM1, SRSF1, SRSF5, SRSF9, SSRP1, SULT1A2, SUPT16H, SUZ12, SYNE2, TAF1, TAF10, TAF1L, TAF2, TAF3, TAF5, TAF6, TAF7, TAF8, TAF9B, TBC1D1, TBL3, TBR1, TCAF1, TCERG1, TCOF1, TERF2, TFAM, TFCP2, THOC2, THOC3, THOC6, THOP1, TMCO1, TMEM214, TMPO, TNFAIP8, TNNC1, TNPO2, TNPO3, TONSL, TOP1, TOP2A, TOP2B, TOR1A, TP53, TPX2, TRA2A, TRA2B, TRIOBP, TRIP12, TRRAP, TTC17, TTC7B, TXNL4B, UACA, UAP1, UBTF, UFC1, UHRF1, UPF1, URI1, USP39, USP9Y, UTP14A, UTP15, UTP6, VIM, VPS16, VPS33A, VRK1, VTN, WDR12, WDR36, WDR43, XRCC1, YEATS4, ZC3H18, ZMYM1, ZMYND8, ZNF148, ZNF592, ZNF598, ZNF711, ZW10

Column: mmc3.xlsx-S2F-Unnamed_10
Caption: See also Figure S1 and Tables S1 and **S2**  Table S2. Proteomics Datasets, Related to Figures 1, 2, 5, and 6
Genes (18): ACTL6A, CCNC, CCNH, CCNT1, CDK7, CHAF1A, CHD4, CSNK2A2, ERCC2, H1-0, MED1, MED19, MRE11, NELFA, POLR2A, TAF1, TAF10, TAF5

Column: mmc3.xlsx-S2F-Unnamed_11
Caption: See also Figure S1 and Tables S1 and **S2**  Table S2. Proteomics Datasets, Related to Figures 1, 2, 5, and 6
Genes (19): ARID1A, BRD9, CCNT2, CDK7, CHAF1B, CSNK2B, ERCC2, ERCC3, GATAD2A, MACROH2A1, MED1, MED10, MTA3, NELFB, POLR2B, RAD50, SMARCA4, TAF10, TAF6

Column: mmc3.xlsx-S2F-Unnamed_12
Caption: See also Figure S1 and Tables S1 and **S2**  Table S2. Proteomics Datasets, Related to Figures 1, 2, 5, and 6
Genes (18): BCL7C, CDK9, DAXX, DEK, ERCC2, ERCC3, GTF2H4, MACROH2A2, MED10, MED11, MTA3, NELFCD, PBRM1, POLR2D, POLR2H, SMARCB1, TAF2, TAF7

Column: mmc3.xlsx-S2F-Unnamed_13
Caption: See also Figure S1 and Tables S1 and **S2**  Table S2. Proteomics Datasets, Related to Figures 1, 2, 5, and 6
Genes (19): BRD9, DEK, ERCC3, GTF2E2, GTF2H5, H1-3, H2AC21, H4C2, MED11, MED14, NELFE, POLR2L, RSF1, SMARCA4, SMARCC1, SSRP1, TAF3, TAF5, TAF8

Column: mmc3.xlsx-S2F-Unnamed_14
Caption: See also Figure S1 and Tables S1 and **S2**  Table S2. Proteomics Datasets, Related to Figures 1, 2, 5, and 6
Genes (14): DPF2, GTF2E1, GTF2F2, H4C2, H4C3, MED14, MED15, RSF1, SMARCA5, SMARCC2, SSRP1, SUPT16H, TAF5, TAF6

Column: mmc3.xlsx-S2F-Unnamed_15
Caption: See also Figure S1 and Tables S1 and **S2**  Table S2. Proteomics Datasets, Related to Figures 1, 2, 5, and 6
Genes (15): GTF2E2, GTF2H1, H4C3, H4C4, MED15, MED16, MED17, PBRM1, SMARCB1, SMARCD1, SSRP1, SUPT16H, TAF6, TAF7, TONSL

Column: mmc3.xlsx-S2F-Unnamed_16
Caption: See also Figure S1 and Tables S1 and **S2**  Table S2. Proteomics Datasets, Related to Figures 1, 2, 5, and 6
Genes (12): GTF2F2, GTF2H2C, H4C4, H4C5, MED16, MED17, MED19, SMARCA1, SMARCC1, SUPT16H, TAF7, TAF8

Column: mmc3.xlsx-S2F-Unnamed_17
Caption: See also Figure S1 and Tables S1 and **S2**  Table S2. Proteomics Datasets, Related to Figures 1, 2, 5, and 6
Genes (12): GTF2H1, GTF2H2C_2, H4C5, H4C6, MED17, MED19, MED20, SMARCA2, SMARCC2, TAF8, TAF9B, TONSL

Column: mmc3.xlsx-S2F-Unnamed_18
Caption: See also Figure S1 and Tables S1 and **S2**  Table S2. Proteomics Datasets, Related to Figures 1, 2, 5, and 6
Genes (9): GTF2H2C, GTF2H3, H4C6, H4C8, MED19, MED20, MED21, SMARCA4, SMARCD1

Column: mmc3.xlsx-S2F-Unnamed_19
Caption: See also Figure S1 and Tables S1 and **S2**  Table S2. Proteomics Datasets, Related to Figures 1, 2, 5, and 6
Genes (9): GTF2H2C_2, GTF2H4, H4C8, H4C9, MED20, MED21, MED22, SMARCA5, SMARCD2

Column: mmc3.xlsx-S2F-Unnamed_20
Caption: See also Figure S1 and Tables S1 and **S2**  Table S2. Proteomics Datasets, Related to Figures 1, 2, 5, and 6
Genes (9): GTF2H3, GTF2H5, H4C11, H4C9, MED21, MED22, MED23, SMARCB1, SMARCE1

Column: mmc3.xlsx-S2F-Unnamed_21
Caption: See also Figure S1 and Tables S1 and **S2**  Table S2. Proteomics Datasets, Related to Figures 1, 2, 5, and 6
Genes (7): GTF2H4, H4C11, H4C12, MED22, MED23, MED24, SMARCC1

Column: mmc3.xlsx-S2F-Unnamed_22
Caption: See also Figure S1 and Tables S1 and **S2**  Table S2. Proteomics Datasets, Related to Figures 1, 2, 5, and 6
Genes (6): H4C12, H4C13, MED23, MED24, MED26, SMARCC2

Column: mmc3.xlsx-S2F-Unnamed_23
Caption: See also Figure S1 and Tables S1 and **S2**  Table S2. Proteomics Datasets, Related to Figures 1, 2, 5, and 6
Genes (6): H2AC21, H4C13, MED24, MED25, MED29, SMARCD1

Column: mmc3.xlsx-S2F-Unnamed_24
Caption: See also Figure S1 and Tables S1 and **S2**  Table S2. Proteomics Datasets, Related to Figures 1, 2, 5, and 6
Genes (6): H2AC19, H4C14, MED25, MED26, MED30, SMARCD2

Column: mmc3.xlsx-S2F-Unnamed_25
Caption: See also Figure S1 and Tables S1 and **S2**  Table S2. Proteomics Datasets, Related to Figures 1, 2, 5, and 6
Genes (6): H2AC21, H4C15, MED26, MED27, MED31, SMARCE1

Column: mmc3.xlsx-S2F-Unnamed_26
Caption: See also Figure S1 and Tables S1 and **S2**  Table S2. Proteomics Datasets, Related to Figures 1, 2, 5, and 6
Genes (5): H2AC20, H4C16, MED27, MED29, MED4

Column: mmc3.xlsx-S2G-Unnamed_2
Caption: See also Figure S1 and Tables S1 and **S2**  Table S2. Proteomics Datasets, Related to Figures 1, 2, 5, and 6
Genes (810): AATF, ABCF1, ACAD11, ACIN1, ACTL6A, ACTR5, ADAR, ADNP, AFG2A, AFG2B, AGK, AGTPBP1, AKAP17A, ALKBH5, ALYREF, ANAPC1, ANAPC5, ANAPC7, ANKHD1, ANKHD1-EIF4EBP3, AP2A1, AP2M1, API5, AQR, ARHGAP29, ARPC4, ARPC4-TTLL3, ARPC5L, ARRB2, ATAD2, ATAD5, ATXN2L, AURKB, BACC1, BAG2, BAIAP2, BANF1, BAZ1A, BAZ1B, BCAS2, BCL2L2-PABPN1, BCLAF1, BICRA, BMS1, BOP1, BPTF, BRD1, BRD2, BRD3, BRIX1, BUB3, BUD31, BYSL, C1D, CAD, CAPRIN1, CBX1, CBX3, CBX5, CBX8, CCDC124, CCDC137, CCDC86, CD2AP, CD2BP2, CDC16, CDC20, CDC23, CDC27, CDC5L, CDK19, CDK2AP1, CDK8, CEBPZ, CENPB, CENPV, CHAF1B, CHD1, CHD4, CHD8, CHTOP, CIBAR1, CIRBP, CKAP2, CKAP5, CLK2, COIL, CPSF6, CRNKL1, CSNK1A1, CSNK1A1L, CSNK2A1, CSNK2A3, DARS2, DAZAP1, DBT, DCAF13, DDX1, DDX10, DDX17, DDX18, DDX21, DDX23, DDX24, DDX27, DDX39A, DDX39B, DDX3X, DDX47, DDX5, DDX50, DDX52, DDX54, DDX56, DDX6, DEK, DHX15, DHX30, DHX37, DHX8, DHX9, DIAPH1, DIDO1, DKC1, DLAT, DLST, DMAP1, DNAJA3, DNAJC9, DNM2, DNMT1, DNTTIP2, DONSON, DPY30, DR1, DRAP1, DRG1, DYNC1H1, DYNLL1, EBNA1BP2, EED, EEF1D, EEF1G, EFTUD2, EHMT1, EIF2AK2, EIF2S1, EIF2S2, EIF2S3, EIF4A3, EIF5B, EIF6, ELAVL1, EMD, EMG1, ERCC2, ERCC3, ERH, ESF1, EWSR1, EXOSC10, EXOSC2, EXOSC3, EXOSC4, EXOSC5, EXOSC6, EXOSC7, EXOSC9, EZH2, FAU, FBL, FLG2, FMR1, FTSJ3, FUBP1, FUBP3, FUS, FXR1, FXR2, FYTTD1, G3BP1, G3BP2, GAR1, GATAD2A, GATAD2B, GIGYF2, GLYR1, GNL2, GNL3, GOLGA2, GPATCH4, GRWD1, GTF2F1, GTF2F2, GTF2H1, GTF2H2, GTF2H2C, GTF2H2C_2, GTF2H3, GTF2H4, GTF2H5, GTF2I, GTF3C1, GTF3C2, GTF3C3, GTF3C4, GTF3C5, GTPBP4, H1-0, H1-10, H1-2, H1-4, H1-5, H2AC11, H2AC12, H2AC13, H2AC14, H2AC15, H2AC16, H2AC17, H2AC18, H2AC19, H2AC20, H2AC25, H2AC4, H2AC6, H2AC7, H2AC8, H2AJ, H2AX, H2AZ1, H2AZ2, H2BC11, H2BC12, H2BC13, H2BC14, H2BC15, H2BC17, H2BC18, H2BC21, H2BC26, H2BC3, H2BC5, H2BC9, H3-4, H3C1, H3C10, H3C11, H3C12, H3C13, H3C14, H3C15, H3C2, H3C3, H3C4, H3C6, H3C7, H3C8, H4C1, H4C11, H4C12, H4C13, H4C14, H4C15, H4C16, H4C2, H4C3, H4C4, H4C5, H4C6, H4C7, H4C8, H4C9, HCFC1, HDAC1, HDAC2, HEATR1, HECTD4, HELLS, HMBOX1, HMCES, HMGA1, HMGA2, HMGN1, HMGN2, HMGN3, HMGN4, HNRNPA0, HNRNPA3, HNRNPAB, HNRNPDL, HNRNPF, HNRNPH1, HNRNPH2, HNRNPH3, HNRNPK, HNRNPL, HNRNPM, HNRNPR, HNRNPUL1, HNRNPUL2, HP1BP3, IGF2BP1, IGF2BP2, IGF2BP3, IK, ILF2, ILF3, IMP3, IMP4, INCENP, INO80, INO80C, INTS1, INTS11, INTS3, INTS4, INTS9, ISG20L2, ISY1, ISY1-RAB43, JMJD6, KAT7, KBTBD8, KCTD9, KDM1A, KDM1B, KGD4, KHDRBS1, KIF22, KIF23, KLHL15, KPNA2, KPNB1, KRR1, LARP1, LAS1L, LIG3, LLPH, LMNA, LMNB2, LRRC59, LSM12, LSM3, LSM8, LUC7L, LUC7L3, LUZP1, LYAR, LYN, MACROH2A1, MACROH2A2, MAGOH, MAGOHB, MAK16, MATR3, MBD3, MDC1, MEAF6, MECP2, MED1, MED10, MED11, MED12, MED12L, MED13, MED13L, MED14, MED15, MED16, MED17, MED18, MED19, MED20, MED21, MED22, MED23, MED24, MED25, MED26, MED27, MED28, MED29, MED30, MED31, MED4, MED6, MED8, MED9, MEN1, MFAP1, MIOS, MKI67, MMAB, MNAT1, MORC2, MPHOSPH10, MRE11, MRM3, MRPL11, MRTO4, MTA1, MTA2, MTDH, MTPAP, MTREX, MYBBP1A, MYEF2, NAP1L1, NAT10, NBN, NCBP2, NCBP3, NDST2, NELFB, NGDN, NIFK, NIP7, NIPBL, NKRF, NLE1, NOC2L, NOC3L, NOC4L, NOL10, NOL11, NOL6, NOL7, NOL9, NOLC1, NONO, NOP14, NOP16, NOP2, NOP53, NOP56, NOP58, NPM1, NSA2, NSD2, NSD3, NSUN2, NTHL1, NUCB1, NUCB2, NUCKS1, NUCLEOLIN, NUDT21, NUFIP2, NUMA1, NVL, OAT, OGDH, PA2G4, PABPC1, PABPC4, PABPN1, PAK1IP1, PARP1, PAXBP1, PAXX, PBRM1, PCBP1, PCBP2, PCM1, PDCD11, PDCD7, PDHA1, PDHB, PDHX, PDS5A, PELP1, PES1, PHF6, PHIP, PNLIP, PNN, PNO1, POGZ, POLDIP3, POLR1A, POLR1B, POLR1C, POLR1E, POLR1G, POLR2A, POLR2B, POLR2C, POLR2E, POLR2H, POLR2I, POLR2L, POTEF, PPAN, PPAN-P2RY11, PPIG, PPIH, PQBP1, PRAM1, PRKDC, PRP4K, PRPF19, PRPF31, PRPF38A, PRPF38B, PRPF4, PRPF40A, PRPF6, PRPF8, PSIP1, PSME3, PSME3IP1, PSPC1, PTBP1, PTBP2, PUM3, PUS1, PWP1, PWP2, PWWP2B, RAB11A, RAB11B, RAB11FIP1, RAB11FIP2, RAB11FIP5, RAD50, RALY, RAN, RAP1B, RBBP4, RBBP6, RBBP7, RBM10, RBM14, RBM15, RBM17, RBM22, RBM28, RBM3, RBM34, RBM4, RBM8A, RBMX, RCC1, RCL1, RECQL, RFC1, RFC2, RFC3, RFC4, RFC5, RIF1, RNPC3, RNPS1, RPA1, RPAP2, RPF1, RPF2, RPL10, RPL10A, RPL12, RPL13, RPL13A, RPL14, RPL15, RPL17, RPL17-C18orf32, RPL18, RPL18A, RPL21, RPL22, RPL23, RPL23A, RPL24, RPL26, RPL26L1, RPL27A, RPL3, RPL30, RPL31, RPL32, RPL35, RPL35A, RPL36, RPL36A, RPL36A-HNRNPH2, RPL36AL, RPL37A, RPL38, RPL39, RPL4, RPL5, RPL6, RPL7, RPL7A, RPL7L1, RPL8, RPL9, RPLP0, RPLP1, RPLP2, RPS10, RPS11, RPS12, RPS13, RPS14, RPS15, RPS15A, RPS17, RPS19BP1, RPS2, RPS20, RPS23, RPS24, RPS26, RPS27, RPS28, RPS29, RPS3A, RPS4X, RPS5, RPS6, RPS7, RPS8, RPS9, RPSA, RRBP1, RRP1, RRP12, RRP15, RRP1B, RRP7A, RRP8, RRS1, RSL1D1, RSL24D1, RTCB, RTRAF, RUVBL1, RUVBL2, SAP18, SAPCD2, SARNP, SART1, SCAF11, SCML2, SEC13, SEH1L, SENP3, SERBP1, SESN2, SESN3, SF1, SF3A1, SF3A2, SF3A3, SF3B2, SF3B3, SF3B4, SF3B6, SFPQ, SH3D19, SKP1, SLC1A3, SLX9, SMARCA1, SMARCA4, SMARCA5, SMARCB1, SMARCC1, SMARCC2, SMARCD1, SMARCE1, SMC1A, SMC3, SMCHD1, SMU1, SNRNP200, SNRNP40, SNRNP70, SNRPB2, SNRPC, SNRPD1, SNRPD3, SNRPE, SNRPF, SNRPG, SNU13, SNW1, SON, SPEN, SPOUT1, SRP14, SRP9, SRPK1, SRRM1, SRRM2, SRRT, SRSF1, SRSF10, SRSF2, SRSF3, SRSF4, SRSF5, SRSF6, SRSF7, SRSF9, SSRP1, STAG2, STAU1, STT3A, SUB1, SUPT16H, SUPT3H, SURF6, SUZ12, SYNCRIP, TAF1, TAF13, TAF15, TAF1L, TAF2, TAF4, TAF5, TAF6, TAF9B, TARDBP, TBC1D15, TBL3, TCOF1, TERF2, TEX10, TFAM, TFCP2, TFIP11, THOC1, THOC2, THOC3, THOC5, THOC6, THOC7, THRAP3, TLNRD1, TMPO, TNIP1, TOP1, TOP2A, TOP2B, TP53, TP53BP2, TPX2, TRA2A, TRA2B, TRIM24, TRIM45, TRIOBP, TRRAP, TUBB4A, U2AF1, U2SURP, UACA, UBAP2L, UBTF, UHRF1, USP39, UTP11, UTP14A, UTP15, UTP18, UTP20, UTP4, UTP6, VDAC2, VDAC3, VRK1, WASHC1, WASHC2A, WASHC2C, WASHC4, WASHC5, WBP11, WDR12, WDR18, WDR24, WDR3, WDR36, WDR43, WDR46, WDR55, WDR59, WDR6, WDR74, WDR75, XAB2, XRCC1, XRCC5, XRCC6, XRN2, YBX1, YTHDF2, ZC3H11A, ZC3H13, ZC3H14, ZCCHC10, ZMYND8, ZNF207, ZNF512B, ZNF592, ZNF687, ZNF777

Column: mmc3.xlsx-S2H-Unnamed_2
Caption: See also Figure S1 and Tables S1 and **S2**  Table S2. Proteomics Datasets, Related to Figures 1, 2, 5, and 6
Genes (890): AATF, ABCA4, ABCF1, ACACA, ACIN1, ACTB, ACTBL2, ACTG1, ACTL6A, ACTR5, ACTR8, ADAR, ADD1, ADNP, AFG2A, AGTPBP1, AHCTF1, ALKBH5, ALYREF, ANAPC7, ANKHD1, ANKHD1-EIF4EBP3, AP2A1, AP2A2, AP2B1, AP2M1, API5, AQR, ARID1A, ARID3A, ASF1A, ATAD2, ATAD3A, ATAD3B, ATAD5, ATP2A3, ATP5F1A, ATP5F1B, ATXN1, ATXN2L, BAIAP2, BANF1, BAZ1A, BAZ1B, BCAS2, BCL2L2-PABPN1, BCL7C, BCLAF1, BICRA, BMS1, BOP1, BRD2, BRD3, BRD4, BRD9, BRIX1, BUB3, BUD31, BYSL, C19orf47, C1QBP, CAPRIN1, CBFA2T3, CBX1, CBX3, CBX5, CBX8, CCDC71L, CCDC86, CCDC9, CCNC, CCNH, CDC16, CDC23, CDC27, CDC42BPG, CDC5L, CDCA5, CDCA8, CDK11A, CDK11B, CDK19, CDK7, CDK8, CDK9, CEBPB, CEBPZ, CENPB, CENPV, CFAP20, CHAF1B, CHD1, CHD4, CHD5, CHD8, CHERP, CHTOP, CIRSR, CKAP2, CKAP5, CLK2, CLTC, CMAS, COIL, CPSF6, CPSF7, CRNKL1, CSNK1A1, CSNK1A1L, CSNK2A1, CSNK2A3, CSTF2, CUL4A, CWC22, DAZAP1, DBT, DCAF13, DDB1, DDOST, DDX10, DDX17, DDX18, DDX21, DDX23, DDX27, DDX39A, DDX39B, DDX3X, DDX47, DDX5, DDX52, DDX54, DDX56, DDX6, DEK, DHRS2, DHX15, DHX16, DHX30, DHX8, DHX9, DKC1, DLAT, DMAP1, DNAJC9, DNM1, DNM2, DNMT1, DNTTIP2, DONSON, DPY30, DR1, DRAP1, DYNC1H1, EBNA1BP2, EDC4, EED, EEF1D, EEF1G, EFHC2, EFTUD2, EHMT1, EIF2S1, EIF2S2, EIF2S3, EIF4A1, EIF4A3, EIF4G1, EIF5B, EIF6, ELAVL1, EMD, EMG1, ENY2, ERCC2, ERCC3, ERH, EXOSC10, EXOSC4, EXOSC6, EXOSC9, EZH2, FAU, FBL, FEN1, FIP1L1, FNBP4, FOXK1, FTSJ3, FUBP1, FUBP3, FXR1, FYTTD1, G3BP1, G3BP2, GAR1, GATA1, GATAD2A, GATAD2B, GNL3, GOLGA2, GRWD1, GTF2B, GTF2E2, GTF2F1, GTF2F2, GTF2H1, GTF2H2, GTF2H2C, GTF2H2C_2, GTF2H3, GTF2H4, GTF2H5, GTF2I, GTF3C1, GTF3C2, GTF3C3, GTF3C4, GTF3C5, GTPBP4, H1-2, H1-4, H1-5, H2AC1, H2AC11, H2AC12, H2AC13, H2AC14, H2AC15, H2AC16, H2AC17, H2AC18, H2AC19, H2AC20, H2AC21, H2AC25, H2AC4, H2AC6, H2AC7, H2AC8, H2AJ, H2AX, H2AZ1, H2AZ2, H2BC1, H2BC11, H2BC12, H2BC13, H2BC14, H2BC15, H2BC17, H2BC18, H2BC21, H2BC26, H2BC3, H2BC5, H2BC9, H3-4, H3C1, H3C10, H3C11, H3C12, H3C13, H3C14, H3C15, H3C2, H3C3, H3C4, H3C6, H3C7, H3C8, H4C1, H4C11, H4C12, H4C13, H4C14, H4C15, H4C16, H4C2, H4C3, H4C4, H4C5, H4C6, H4C7, H4C8, H4C9, HADHB, HCFC1, HDAC1, HDAC2, HEATR1, HEMGN, HIC2, HIRA, HLTF, HMBOX1, HMCES, HMGA1, HMGN1, HMGN2, HMGN3, HMGN4, HMX3, HNRNPA0, HNRNPA1, HNRNPA2B1, HNRNPA3, HNRNPAB, HNRNPC, HNRNPD, HNRNPDL, HNRNPF, HNRNPH1, HNRNPH3, HNRNPK, HNRNPL, HNRNPM, HNRNPR, HNRNPU, HNRNPUL1, HOXB9, HP1BP3, HSD17B4, HSPA1A, HSPA1B, HSPA1L, HSPA5, HSPA8, HSPA9, HSPD1, IGF2BP1, IGF2BP2, IGF2BP3, IK, ILF2, ILF3, IMP3, IMP4, INCENP, INO80, INO80C, INO80E, INTS3, ISY1, ISY1-RAB43, JMJD6, KAT7, KBTBD8, KDM1A, KDM1B, KDM2A, KHDRBS1, KHSRP, KIF22, KIF2C, KPNA2, KPNA4, KPNB1, KRR1, KRT14, KRT18, KRT19, KRT5, KRT71, KRT72, KRT73, KRT74, KRT8, LARP1, LAS1L, LATS2, LIG3, LMNA, LMNB1, LMNB2, LMO7, LRRC59, LRWD1, LSM12, LSM3, LSM4, LSM8, LSR, LYAR, MACROH2A1, MAGEB2, MAGOH, MAGOHB, MAK16, MAP4, MATR3, MAU2, MDC1, MECP2, MED1, MED10, MED11, MED12, MED12L, MED13, MED13L, MED14, MED15, MED16, MED17, MED18, MED19, MED20, MED21, MED22, MED23, MED24, MED25, MED26, MED27, MED28, MED29, MED30, MED31, MED4, MED6, MED7, MED8, MED9, MEN1, MFAP1, MIOS, MIS18A, MKI67, MLLT1, MMAB, MNAT1, MORC2, MOV10, MPHOSPH10, MRE11, MRM3, MRTO4, MSH2, MTA1, MTA2, MTDH, MTREX, MYBBP1A, NAA40, NACC1, NAP1L1, NAT10, NAXD, NBN, NCBP1, NCBP2, NCBP3, NELFB, NFRKB, NFYB, NFYC, NGDN, NIFK, NIP7, NIPBL, NKTR, NLE1, NOC2L, NOC3L, NOC4L, NOL10, NOL11, NOL6, NOL7, NOL9, NOLC1, NONO, NOP14, NOP16, NOP2, NOP56, NOP58, NPM1, NR2F1, NR2F2, NRF1, NSA2, NSD2, NSD3, NUCB1, NUCLEOLIN, NUDT21, NUFIP2, NUMA1, NUP210, NUP93, OAT, ORC1, ORC3, OSBPL8, PA2G4, PABPC1, PABPC4, PABPN1, PAK1IP1, PARN, PARP1, PAXBP1, PAXX, PCBP1, PCBP2, PDCD11, PDCD7, PDHA1, PDHB, PDHX, PEAK1, PELP1, PES1, PGAM5, PHIP, PKP3, PNKP, PNLIP, PNN, PNO1, POLDIP3, POLR1A, POLR1B, POLR1C, POLR1D, POLR1E, POLR1F, POLR1G, POLR2A, POLR2B, POLR2C, POLR2D, POLR2E, POLR2F, POLR2G, POLR2H, POLR2I, POLR2J, POLR2J2, POLR2J3, POLR2L, PPAN, PPAN-P2RY11, PPIG, PPIH, PPP1CA, PPP1CB, PPP1CC, PPP1R12A, PPP1R12C, PQBP1, PRKDC, PRP4K, PRPF19, PRPF3, PRPF31, PRPF38A, PRPF4, PRPF40A, PRPF6, PRPF8, PSIP1, PSME3, PSME3IP1, PSPC1, PTBP1, PTBP2, PUM3, PUS1, PWP2, PWWP2B, RAB11A, RAB11B, RAB11FIP1, RAB11FIP5, RAD21, RAD50, RAI14, RALY, RALYL, RAN, RBBP4, RBBP6, RBBP7, RBM10, RBM14, RBM15, RBM17, RBM22, RBM25, RBM26, RBM27, RBM28, RBM4, RBM8A, RBMX, RCC1, RCOR1, RECQL, RECQL5, RFC1, RFC2, RFC3, RFC4, RFC5, RIF1, RING1, RNPC3, RNPS1, RPA1, RPA2, RPA3, RPF2, RPL10, RPL10A, RPL11, RPL12, RPL13, RPL13A, RPL14, RPL15, RPL17, RPL17-C18orf32, RPL18, RPL18A, RPL19, RPL21, RPL22, RPL23, RPL23A, RPL24, RPL26, RPL26L1, RPL27, RPL27A, RPL28, RPL29, RPL3, RPL30, RPL31, RPL32, RPL34, RPL35, RPL35A, RPL36, RPL36A, RPL36A-HNRNPH2, RPL36AL, RPL37A, RPL39, RPL4, RPL5, RPL6, RPL7, RPL7A, RPL7L1, RPL8, RPL9, RPLP0, RPLP1, RPLP2, RPN2, RPS11, RPS12, RPS13, RPS14, RPS15, RPS15A, RPS16, RPS17, RPS19, RPS19BP1, RPS2, RPS23, RPS24, RPS25, RPS26, RPS27, RPS27A, RPS28, RPS3A, RPS4X, RPS5, RPS6, RPS7, RPS8, RPS9, RPSA, RREB1, RRP1, RRP12, RRP15, RRP1B, RRP8, RRP9, RRS1, RSF1, RSL1D1, RSL24D1, RSRC1, RTCB, RTRAF, RUNX1, RUVBL1, RUVBL2, RXRB, SAFB, SAMD1, SAP18, SAP30BP, SARNP, SART1, SATB2, SCAF11, SCML2, SEC13, SEH1L, SESN2, SF1, SF3A1, SF3A2, SF3A3, SF3B2, SF3B3, SF3B4, SF3B6, SFPQ, SFSWAP, SKP1, SLAIN2, SLX9, SMARCA4, SMARCA5, SMARCB1, SMARCC1, SMARCC2, SMARCD1, SMARCD2, SMARCE1, SMC1A, SMC3, SMCHD1, SMNDC1, SMU1, SNRNP200, SNRNP35, SNRNP40, SNRNP70, SNRPA1, SNRPB, SNRPB2, SNRPD1, SNRPD2, SNRPD3, SNRPF, SNU13, SNW1, SON, SPECC1L, SPEN, SREK1, SRP14, SRP9, SRPK1, SRRM1, SRRM2, SRRT, SRSF1, SRSF10, SRSF2, SRSF3, SRSF4, SRSF5, SRSF6, SRSF7, SRSF8, SRSF9, SS18, SSRP1, SSX1, STAU1, SUPT16H, SUPT3H, SUZ12, SYF2, SYNCRIP, TAF1, TAF10, TAF12, TAF13, TAF2, TAF3, TAF4, TAF5, TAF6, TAF7, TAF8, TAF9, TAF9B, TARDBP, TBC1D15, TBL3, TCOF1, TERF2, TEX10, TFAM, TFCP2, TFIP11, TFPT, THOC1, THOC2, THOC3, THOC5, THOC6, THOC7, THRAP3, TIAL1, TJP1, TJP2, TLNRD1, TMPO, TNIP1, TOE1, TOP1, TOP2A, TOP2B, TOR1AIP1, TPD52L1, TRA2A, TRA2B, TRAP1, TRIM28, TRRAP, TUBA1B, TUBA1C, TUBB4B, U2AF1, U2SURP, UBA52, UBAP2L, UBB, UBC, UBP1, UBTF, UCHL5, UHRF1, UPF1, USP10, USP39, UTP14A, UTP15, UTP18, UTP20, UTP3, UTP4, UTP6, VRK1, VRK3, WBP11, WDR12, WDR24, WDR3, WDR36, WDR43, WDR46, WDR59, WDR74, WDR75, WRN, WTAP, XAB2, XRCC1, XRCC5, XRCC6, YBX1, YTHDF2, YY1, ZC3H11A, ZC3H14, ZC3H18, ZC3HAV1, ZCCHC10, ZMYND8, ZNF148, ZNF207, ZNF512B, ZNF592, ZNF687
